Paper: PMC3227776
Gene lists read by software from the paper's tables and supplementary files (Rummagene). Names were converted to human gene symbols, whatever the organism studied; row order is not kept.

Column: v1.xml-Table_1-Disease
Genes (6): ATXN1, ATXN3, ATXN7, CACNA1A, TBP, TWNK
